Paper: PMC12081640 (part 2 of 2)
Gene lists read by software from the paper's tables and supplementary files (Rummagene). Names were converted to human gene symbols, whatever the organism studied; row order is not kept.

Column: 41467_2025_59680_MOESM3_ESM.xlsx-Supplementary_Data_1B-Unnamed_1
Genes (2171): AAAS, AACS, AAGAB, AAK1, ABCA3, ABCB6, ABCB7, ABCB9, ABCD2, ABCD3, ABCE1, ABCF1, ABCF2, ABCG2, ABHD6, ABI1, ABI2, ABR, ACAA1, ACACA, ACAD8, ACAD9, ACADL, ACADM, ACADS, ACAT1, ACBD3, ACBD5, ACBD6, ACLY, ACOD1, ACOT1, ACOT2, ACOT4, ACOT7, ACOT9, ACOX1, ACSF2, ACSF3, ACSL1, ACSL3, ACSL4, ACSL5, ACSL6, ACTB, ACTC1, ACTG1, ACTN1, ACTN2, ACTN4, ACY1, ACYP1, ACYP2, ADAP2, ADAR, ADCK1, ADCY1, ADCY3, ADCY5, ADCY9, ADD1, ADD2, ADH5, ADK, ADNP, ADPGK, ADPRH, ADRM1, AFAP1, AFG1L, AGAP1, AGAP2, AGAP3, AGFG1, AGFG2, AGK, AGO2, AGPS, AGRN, AHCY, AHSA1, AIDA, AIFM1, AIMP1, AIMP2, AIP, AJAP1, AKAP1, AKAP5, AKT1, AKT2, AKT3, AKTIP, ALCAM, ALDH18A1, ALDH2, ALDH5A1, ALDOA, ALDOC, ALG1, ALG2, ALG5, ALYREF, AMER2, AMFR, AMPD2, AMPH, AMZ2, ANAPC5, ANK2, ANK3, ANKH, ANO10, ANXA5, ANXA6, ANXA7, AP1B1, AP1G1, AP1M1, AP1S1, AP2A1, AP2A2, AP2B1, AP2M1, AP2S1, AP3B1, AP3B2, AP3D1, AP3M1, AP3M2, AP3S1, APBA1, APBA2, APBB1, APC, APEH, APEX1, API5, APLP1, APLP2, APMAP, APOA1, APOBEC3H, APOE, APOO, AQR, ARAF, ARCN1, ARF1, ARF4, ARF5, ARF6, ARFGEF1, ARFGEF2, ARL1, ARL15, ARL2, ARL3, ARL6, ARL6IP5, ARL8A, ARL8B, ARMC1, ARMC6, ARMC8, ARPC2, ARPC3, ARPC4, ARPC5, ARRB1, ARRB2, ARSB, ASAH1, ASAP1, ASAP2, ASIC1, ASNS, ASPH, ASPM, ASTN1, ATAD1, ATCAY, ATG2B, ATG3, ATG4B, ATG5, ATG7, ATG9A, ATOX1, ATP4A, ATP5F1E, ATP5ME, ATP5MG, ATP5PD, ATP5PF, ATP5PO, ATP6AP2, ATP6V0A1, ATP6V0C, ATP6V1D, ATP6V1F, ATP9A, ATRN, ATRX, ATXN10, ATXN2, AVL9, B3GALT4, BACE1, BAG1, BAG2, BAG5, BAG6, BANF1, BASP1, BAX, BAZ1B, BBS2, BCAP29, BCAP31, BCAR1, BCAS2, BCAT1, BCAT2, BCCIP, BCR, BDH1, BHMT, BICD1, BIN1, BIRC6, BLMH, BLOC1S1, BLVRB, BMP7, BMPR2, BNIP1, BOK, BOLA1, BOLA2, BPHL, BPNT1, BPNT2, BRAF, BRCC3, BRK1, BROX, BRSK1, BRSK2, BSN, BTAF1, BTF3, BUB3, BUD31, BZW1, BZW2, C12orf57, C1QBP, CAB39, CADM1, CADM2, CADM3, CADM4, CALB1, CALM1, CALR, CALU, CALY, CAMKV, CAMLG, CAND1, CAP1, CAP2, CAPZB, CARM1, CASP3, CBARP, CBL, CBR1, CBR4, CBX1, CBX3, CBX5, CCAR1, CCAR2, CCDC51, CCDC6, CCDC88A, CCN6, CCNY, CCT6A, CCZ1, CD276, CD46, CD47, CD63, CD81, CDC16, CDC23, CDC37, CDC42, CDC42BPA, CDC42BPB, CDC5L, CDC73, CDH11, CDIPT, CDK16, CDK17, CDK5, CDK6, CDKL5, CDS2, CELF1, CELF2, CELF3, CELF4, CENPV, CERS1, CERS6, CHCHD4, CHD4, CHERP, CHID1, CHKB, CHMP5, CHMP6, CHMP7, CHP1, CHST2, CHTOP, CIAO1, CIRBP, CISD1, CISD2, CKAP4, CKAP5, CKLF, CLCN3, CLCN4, CLCN6, CLIC1, CLIC4, CLINT1, CLIP1, CLIP2, CLIP3, CLMP, CLPB, CLPP, CLPX, CLSTN1, CLSTN2, CLSTN3, CLVS1, CLVS2, CLYBL, CMC1, CMIP, CMPK2, CNBP, CNDP2, CNIH3, CNN3, CNNM2, CNNM4, CNOT1, CNOT7, CNOT9, CNPY2, CNR1, CNTFR, CNTN1, CNTN2, CNTN3, CNTN4, CNTN6, COA3, COA7, COASY, COG5, COG7, COIL, COMT, COPA, COPB1, COPB2, COPE, COPG1, COPG2, COPS4, COPS5, COPS6, COPS7A, COPS7B, COPS8, COPZ1, COQ3, COQ6, COQ7, COQ9, CORO7, COTL1, COX15, COX5A, COX5B, COX6C, COX7C, CPEB2, CPEB4, CPLX1, CPLX2, CPLX3, CPNE1, CPNE2, CPNE4, CPNE5, CPNE8, CPSF2, CPSF3, CPSF6, CPSF7, CPT1A, CPT1C, CPT2, CRACD, CREG1, CRIP2, CRK, CRKL, CRYM, CSDC2, CSDE1, CSE1L, CSK, CSMD1, CSN2, CSN3, CSNK2B, CSPG5, CSTF1, CSTF2, CTBP1, CTBP2, CTIF, CTSA, CUL1, CUL2, CUL3, CUL4A, CUL5, CWC22, CYB5A, CYB5B, CYBC1, CYCS, CYLD, CYRIA, CYRIB, CZIB, DAAM1, DAB1, DAD1, DAG1, DAPK1, DBNL, DCAF7, DCAKD, DCC, DCLK1, DCLK2, DCTN1, DCTN2, DCTN3, DCTN4, DCTN5, DCTN6, DCUN1D1, DCX, DDAH1, DDAH2, DDB1, DDHD1, DDOST, DDX1, DDX17, DDX21, DDX3X, DDX46, DDX5, DDX50, DDX6, DECR1, DENR, DERL1, DERL2, DGKE, DGKH, DGKI, DGKZ, DGUOK, DHCR7, DHRS1, DHRS4, DHX15, DHX29, DHX30, DHX32, DHX36, DHX57, DHX9, DIP2A, DIP2B, DIS3, DISP2, DKC1, DLD, DLG1, DLG2, DLG3, DLG4, DMAC2, DMD, DMWD, DMXL2, DNAJC19, DNER, DNM1L, DNM2, DNMT1, DNPEP, DOC2A, DOCK3, DOCK4, DOCK7, DOCK9, DOP1A, DPCD, DPH5, DPM1, DPM3, DPP10, DPP3, DPP6, DPP8, DPP9, DPY30, DRG1, DRG2, DTD1, DTNA, DTX3, DUS3L, DVL3, DYM, EBP, ECH1, ECI1, ECI2, ECPAS, ECSIT, EDC3, EDC4, EDIL3, EEA1, EEF1A1, EEF1B2, EEF1D, EEF1G, EEF2, EEFSEC, EEPD1, EFHD2, EFL1, EFNB1, EFNB2, EFNB3, EFR3B, EHBP1, EHD1, EHD3, EI24, EIF1, EIF3A, EIF3B, EIF3C, EIF3D, EIF3E, EIF3F, EIF3G, EIF3H, EIF3I, EIF3K, EIF3L, EIF3M, EIPR1, ELAVL1, ELMO2, ELOB, ELOC, ELP1, ELP2, ELP3, ELP4, EMC1, EMC10, EMC2, EMC3, EMC4, EMC6, EMC7, EMC8, EMD, ENAH, ENC1, ENPP5, EPB41, EPHA3, EPHA4, EPHA5, EPHB2, EPHB3, EPHB6, EPN1, EPN2, ERC2, ERG28, ERH, ERI3, ERMP1, ERO1A, ERP29, ERP44, ESYT2, ETFA, ETFB, ETHE1, EVL, EWSR1, EXOC1, EXOC2, EXOC3, EXOC4, EXOC5, EXOC6, EXOC7, EXOC8, EXOG, EXTL2, FAAH, FABP5, FABP7, FADS1, FADS2, FAF1, FAF2, FAM3C, FARP1, FAS, FAT3, FAT4, FAXC, FBH1, FBLL1, FBLN5, FBXO21, FBXO3, FBXO41, FDPS, FDX1, FEN1, FEZ1, FGF12, FHL1, FIBP, FIS1, FKBP2, FKBP3, FKBP4, FKBP8, FLII, FLNA, FLOT1, FLOT2, FMNL1, FMNL2, FMR1, FNTA, FNTB, FRY, FSCN1, FSD1, FSD1L, FUBP1, FUS, FUT8, FXN, FXR1, FXR2, FXYD6, FYN, FYTTD1, G3BP1, G3BP2, G6PD, GAA, GAK, GALK1, GAMT, GANAB, GAR1, GAS7, GATM, GCAT, GCDH, GCN1, GCSH, GDAP1, GDE1, GDF10, GDPD1, GDPD5, GET1, GET3, GET4, GFAP, GFM1, GFPT1, GFRA2, GGA1, GGA3, GGH, GGT7, GHITM, GIPC1, GIT1, GIT2, GLDC, GLIPR2, GLMN, GLOD4, GLRX3, GLRX5, GLYR1, GMDS, GMFB, GMPPA, GMPPB, GMPR2, GNA11, GNA13, GNAI1, GNAI2, GNAI3, GNAL, GNAO1, GNAQ, GNAS, GNAZ, GNB5, GNL1, GNPAT, GNS, GOLM2, GOPC, GOSR2, GPAA1, GPAM, GPAT4, GPC1, GPC2, GPC4, GPD1L, GPD2, GPHN, GPM6A, GPM6B, GPRASP1, GPSM1, GPX1, GPX4, GPX7, GRB2, GREM1, GRHPR, GRIA1, GRIA2, GRIA3, GRIA4, GRID1, GRIK2, GRIK4, GRIK5, GRIN1, GRIP1, GRK6, GRM2, GRM3, GRM5, GRM7, GRN, GRSF1, GSDME, GSK3A, GSK3B, GSPT2, GSTK1, GSTM1, GSTM3, GSTM5, GSTO1, GSTP1, GSTZ1, GSX1, GTF2I, H1-0, H2AC25, H2AZ2, HACD3, HACL2, HADHA, HADHB, HAGH, HARS1, HAX1, HBE1, HBS1L, HCCS, HCFC1, HCN1, HCN2, HDAC2, HDAC4, HDAC5, HDAC6, HDDC2, HDGF, HDHD2, HEBP1, HECW1, HECW2, HERC2, HEXA, HGS, HIBCH, HID1, HINT1, HINT2, HINT3, HIP1, HIP1R, HK1, HM13, HMGB1, HMGB2, HMGB3, HMGCL, HMOX1, HMOX2, HNRNPC, HNRNPD, HNRNPF, HNRNPK, HNRNPL, HNRNPM, HNRNPU, HOOK3, HPCA, HPRT1, HSBP1, HSD17B10, HSDL1, HSDL2, HSPA9, HSPB8, HTRA1, HTT, HUWE1, HYOU1, IAH1, ICA1, ICAM1, ICAM5, IDE, IDH3A, IDI1, IDS, IGBP1, IGF1R, IGF2R, IGSF3, IGSF8, IL21R, IL3RA, ILF2, ILF3, ILK, ILKAP, IMPA1, IP6K1, IPO11, IPO4, IPO5, IPO7, IPO9, IQCB1, IRGQ, ISCA1, ISCA2, ISCU, ISLR2, ISOC1, IST1, ISYNA1, ITGAM, ITIH2, ITM2B, ITM2C, ITPA, ITPK1, ITPR1, ITPR2, ITSN1, IVD, JAGN1, JPH4, KALRN, KCMF1, KCNA1, KCNA4, KCND2, KCNJ6, KCNK1, KCNQ4, KCTD3, KDM1A, KDSR, KHSRP, KIAA1217, KIF1A, KIF1B, KIF2A, KIF3A, KIF3B, KIF5A, KIF5B, KIF5C, KIFAP3, KIFBP, KIT, KLC1, KLC2, KLC4, KPNB1, KRT8, KTN1, L1CAM, LACTB, LAMP1, LAMP2, LARP1, LARP6, LASP1, LAT2, LDAH, LDB1, LDHA, LDHB, LDLR, LECT2, LEMD2, LEMD3, LETM1, LGI1, LGI2, LHPP, LIN7A, LIN7B, LIN7C, LMAN1, LMAN2, LMBRD1, LMNA, LMNB1, LMNB2, LMTK3, LONP2, LRFN1, LRFN3, LRFN5, LRP1, LRRC7, LSAMP, LSM1, LSM2, LSM3, LSM4, LSM7, LSS, LXN, LY6H, LYNX1, LYRM4, LYRM7, LYRM9, LZIC, MACF1, MADD, MAGI2, MAIP1, MAL2, MANF, MAP1A, MAP1B, MAP1S, MAP2, MAP4, MAP6, MAP9, MAPK1, MAPK8IP1, MAPK8IP3, MAPT, MARK1, MARK2, MARK3, MARK4, MAST1, MAT2B, MATR3, MBD3, MBOAT7, MCAT, MCCC1, MCCC2, MCEE, MCF2L, MCM2, MCM4, MCM5, MCM6, MCM7, MCTS1, MCU, MDGA2, MEAK7, MECP2, MECR, MEF2A, MEGF9, MEMO1, MESD, MEST, MET, MEX3B, MFAP3, MFF, MFGE8, MFN1, MFN2, MFSD6, MGAT2, MGRN1, MGST1, MGST3, MIA2, MICOS13, MICU1, MICU2, MICU3, MIF, MINK1, MIPEP, MIX23, MKRN2, MLEC, MLF2, MLST8, MMAA, MMGT1, MMS19, MOB2, MOB4, MOCS3, MOGS, MON2, MPC1, MPC2, MPI, MPP2, MPP3, MPRIP, MPV17, MRPL58, MRTFB, MSH2, MSH6, MSI2, MSMO1, MSRA, MSTO1, MT-ATP6, MT-ATP8, MT-CO1, MT-CO2, MT-CO3, MT-CYB, MTA1, MTA2, MTAP, MTARC2, MTCH1, MTCH2, MTCL2, MTCL3, MTDH, MTFP1, MTG1, MTMR2, MTMR7, MTMR9, MTO1, MTOR, MTPAP, MTPN, MTREX, MTSS2, MTURN, MTUS2, MTX1, MTX2, MYCBP, MYDGF, MYEF2, MYG1, MYH10, MYH9, MYL6, MYL6B, MYO16, MYO1B, MYO5A, MYO6, NAA11, NAA15, NAA25, NAA30, NAA35, NAA50, NACAD, NAGK, NASP, NAT10, NAV1, NAV3, NBEA, NCALD, NCAM1, NCAM2, NCAN, NCBP1, NCBP2, NCDN, NCEH1, NCK2, NCKAP1, NCLN, NCOA5, NCS1, NDEL1, NDRG1, NDRG2, NDRG3, NDRG4, NDUFAF1, NEDD4, NEDD8, NEFL, NEFM, NEGR1, NELFB, NELL2, NENF, NEO1, NETO2, NF1, NFASC, NFIB, NFIX, NFS1, NFU1, NGEF, NIP7, NIPA1, NIPBL, NISCH, NIT1, NIT2, NLGN1, NLGN2, NLGN3, NME1, NME2, NMT2, NOA1, NOCT, NOLC1, NOMO1, NONO, NOP10, NOP2, NOP56, NOP58, NOS1, NOS1AP, NOVA2, NPC1, NPDC1, NPLOC4, NPM1, NPTN, NPTX1, NPTXR, NRBP1, NRBP2, NRCAM, NRDC, NSDHL, NSF, NSG1, NSG2, NSUN2, NT5C, NTM, NTMT1, NTNG2, NTRK2, NTRK3, NUCB1, NUCB2, NUDC, NUDT16L1, NUDT21, NUDT3, NUDT4, NUDT5, NUDT9, NUMA1, NUMBL, NUP35, NUP43, NUP54, NUP58, NUP62, NUP85, NUP88, NUP93, NUP98, NUTF2, NWD2, NXF1, OAT, ODR4, OGA, OGFR, OGT, OLA1, OLFM1, OLFM2, OMG, OPA1, OPA3, OS9, OSBP, OSTC, OSTF1, OTUB1, OXA1L, OXR1, OXSM, OXSR1, P4HB, PA2G4, PABPC1, PABPN1, PACC1, PACS1, PACS2, PAFAH1B1, PAIP1, PAK1, PAK2, PAK3, PAK5, PALM, PALM2AKAP2, PALS2, PAM16, PANX1, PAOX, PAQR4, PAQR9, PARK7, PARP1, PBDC1, PBRM1, PBX1, PCBP1, PCBP2, PCBP3, PCBP4, PCCA, PCCB, PCDH8, PCLO, PCNA, PCSK2, PDCD11, PDCD5, PDCD6, PDCL3, PDE12, PDE1A, PDE1B, PDE2A, PDE4D, PDE6D, PDIA3, PDIA4, PDIA6, PDK1, PDK2, PDK3, PDP1, PDPK1, PDPR, PDS5B, PDXK, PDZD8, PEA15, PEBP1, PEF1, PELO, PELP1, PEPD, PEX14, PEX16, PEX26, PEX3, PEX5, PEX5L, PFDN1, PFDN2, PFDN5, PFDN6, PGAM1, PGAM5, PGAP1, PGAP4, PGBD5, PGK1, PGM1, PGM3, PGP, PHB1, PHB2, PHF14, PHF24, PHF5A, PHF6, PHGDH, PHPT1, PI4KA, PI4KB, PICK1, PIGK, PIGS, PIGT, PIGU, PIN1, PIN4, PISD, PKN1, PKP4, PLCB1, PLCD1, PLCG1, PLCL1, PLCL2, PLD3, PLEC, PLP2, PLPP3, PLPP6, PLRG1, PMM1, PMM2, PMPCB, PMVK, PNKD, PNPT1, POFUT4, POGZ, POLDIP3, POLR2A, POLR2B, POLR2I, PON1, PPIA, PPIB, PPID, PPIF, PPIH, PPIL1, PPM1A, PPM1B, PPM1E, PPM1F, PPM1H, PPM1L, PPME1, PPP1CA, PPP1CB, PPP1R12A, PPP1R3A, PPP2R1A, PPP4C, PPP4R1, PPP5C, PPP6R1, PPP6R3, PPT1, PRAF2, PRDX1, PRDX2, PRDX3, PRDX4, PRDX5, PRDX6, PREB, PREP, PREX1, PRG4, PRKAG2, PRKRA, PRMT1, PRPF19, PRPF3, PRPF31, PRPS1, PRPS2, PRRC1, PRRT1, PRRT2, PRRT3, PSD, PSD2, PSD3, PSIP1, PSMD1, PSMD2, PSMD3, PSMD4, PSMD5, PSMD6, PSMD7, PSMD8, PSMD9, PSME1, PSME2, PSME3, PSME4, PSMG1, PSMG2, PSMG3, PSMG4, PSPC1, PTBP1, PTBP2, PTCD2, PTCD3, PTEN, PTGES2, PTGFRN, PTH2, PTK2, PTK2B, PTK7, PTPA, PTPN2, PTPRA, PTPRD, PTPRE, PTPRF, PTPRG, PTPRJ, PTPRK, PTPRO, PTPRS, PUF60, PUM1, PUM2, PURA, PURB, PURG, PWP1, PYCR2, PYGB, QDPR, RAB10, RAB12, RAB14, RAB15, RAB18, RAB1A, RAB1B, RAB21, RAB23, RAB24, RAB2A, RAB2B, RAB30, RAB31, RAB35, RAB3A, RAB3B, RAB3C, RAB3D, RAB4A, RAB4B, RAB5A, RAB5B, RAB5C, RAB6A, RAB6B, RAB7A, RAB8A, RAB8B, RAB9A, RAB9B, RABL6, RAC1, RAC3, RACK1, RAD21, RAE1, RAF1, RALA, RALB, RALY, RALYL, RAN, RAP1A, RAP1B, RAP1GDS1, RAP2A, RAP2B, RBBP4, RBBP7, RBBP9, RBM10, RBM12, RBM14, RBM15, RBM17, RBM25, RBM3, RBM39, RBM42, RBM4B, RBM8A, RBMX, RBP2, RBX1, RCAN1, RCC1, RCC2, RCN1, RCN2, RDH11, RDH13, RDH14, REEP1, REEP2, REEP5, RELCH, RER1, REV1, RFX3, RGMA, RGS11, RGS6, RGS7, RGS7BP, RHEB, RHOA, RHOB, RHOF, RHOT1, RHOT2, RIC8A, RIMS1, RINT1, RIOX1, RMC1, RMDN3, RMND1, RNF14, RNPS1, RO60, ROBO1, ROBO2, ROCK2, ROGDI, ROMO1, RPF2, RPL14, RPN1, RPN2, RPS4X, RPTOR, RRAGA, RRAGC, RRAS2, RRBP1, RRM1, RRP12, RSU1, RTCA, RTCB, RTL5, RTN1, RTN2, RTN3, RTN4, RTRAF, RUFY2, RUFY3, RUSC1, RWDD1, RYR2, RYR3, SACM1L, SACS, SAE1, SAFB, SAFB2, SAMM50, SAP18, SAR1A, SAR1B, SARM1, SARNP, SART3, SATB2, SBDS, SBF1, SCAF4, SCAI, SCAP, SCFD1, SCFD2, SCG2, SCG3, SCN1B, SCN2A, SCN2B, SCN3B, SCO2, SCP2, SCPEP1, SCRIB, SCRN1, SCYL1, SCYL2, SDC3, SDF2, SDHA, SDHB, SEC13, SEC62, SEC63, SELENOF, SELENOI, SELENOO, SELENOT, SEPTIN3, SEPTIN5, SEPTIN6, SEPTIN7, SEPTIN8, SEPTIN9, SET, SEZ6, SF3A1, SF3A2, SF3A3, SF3B1, SF3B3, SF3B5, SF3B6, SFPQ, SFXN1, SFXN3, SFXN5, SGIP1, SGPL1, SGSM1, SGTA, SGTB, SHC3, SHOC2, SIDT2, SIRPA, SKIC8, SKP1, SLC12A7, SLC1A4, SLC24A3, SLC25A10, SLC25A16, SLC25A6, SLC30A1, SLC30A3, SLC30A5, SLC30A9, SLC31A1, SLC32A1, SLC33A1, SLC44A1, SLC44A2, SLIRP, SLK, SLMAP, SLTM, SMAD1, SMAD4, SMAP1, SMAP2, SMARCB1, SMC3, SMCR8, SMDT1, SMIM8, SMPD1, SMU1, SMYD3, SMYD5, SNAP91, SND1, SNF8, SNN, SNPH, SNRPD1, SNRPD2, SNRPD3, SNW1, SNX1, SNX12, SNX16, SNX2, SNX27, SNX3, SNX30, SNX4, SNX6, SNX7, SON, SORBS3, SOS1, SPAG1, SPAST, SPCS1, SPCS2, SPCS3, SPECC1L, SPG21, SPHK2, SPNS1, SPOCK3, SPRY4, SPTBN1, SRC, SRP14, SRP19, SRP54, SRP68, SRPK1, SRPK2, SRPRA, SRPRB, SRR, SRRM1, SRRM2, SRRT, SRSF1, SRSF2, SRSF3, SRSF4, SRSF5, SRSF6, SRSF7, SS18L1, SSBP1, SSBP2, SSH2, SSRP1, SSU72, STAM, STAM2, STAU2, STIM1, STIP1, STK25, STK26, STK38, STK39, STK4, STMN1, STMN2, STMN3, STMN4, STN1, STRAP, STRBP, STRN, STRN3, STRN4, STT3A, STT3B, STUB1, STUM, STX12, STX16, STX18, STX1A, STX1B, STX5, STX6, STX7, STX8, SUGP2, SULT4A1, SUMO1, SUMO2, SUN2, SUPT5H, SUPT6H, SUPV3L1, SURF4, SURF6, SV2A, SV2B, SVOP, SYBU, SYK, SYMPK, SYN1, SYN2, SYN3, SYNC, SYNE2, SYNJ1, SYNPO, SYNRG, SYT1, SYT11, SYT2, SYT3, SYT5, SYT6, SYT7, SYVN1, TAB1, TACC1, TACC2, TACO1, TAMM41, TANC2, TAOK1, TAOK2, TAPT1, TBCA, TBCB, TBCC, TBCD, TBCE, TBCK, TBL2, TBPL1, TCAF1, TCEA1, TDG, TDRKH, TECR, TEN1, TENM2, TENM3, TENM4, TERF2, TES, TEX10, TFAM, TFRC, THEM4, THEM6, THOC1, THOC2, THOC5, THOP1, THRB, THTPA, THY1, THYN1, TIA1, TIAL1, TIAM1, TIGAR, TIMM10, TIMM13, TIMM22, TIMM23, TIMM29, TIMM44, TIMM50, TIMM9, TIPRL, TKFC, TKT, TLN2, TM2D2, TMA7, TMCC1, TMCC2, TMCO1, TMED1, TMED2, TMED3, TMED4, TMED9, TMEM120A, TMEM259, TMEM35A, TMEM9, TMOD2, TMX1, TMX2, TMX3, TMX4, TNIK, TNPO1, TNPO2, TNPO3, TOM1, TOMM20, TOMM22, TOMM34, TOMM40, TOMM6, TOMM7, TOP1, TOP2A, TOP2B, TOR2A, TPBG, TPD52, TPD52L2, TPGS2, TPM1, TPM3, TPM4, TPP1, TPP2, TPPP, TPPP3, TPR, TPRG1L, TPRKB, TPT1, TRA2A, TRA2B, TRAP1, TRAPPC14, TRIM2, TRIM28, TRIM3, TRIM9, TRIO, TRIP12, TRMU, TRNT1, TRPV2, TRRAP, TSC1, TSC2, TSFM, TSN, TSNAX, TSR2, TTBK1, TTC1, TTC19, TTC3, TTC5, TTC7B, TTC9, TTC9C, TTL, TTYH1, TTYH3, TUB, TUFM, TUSC3, TWF1, TWF2, TXNL1, TXNRD1, TXNRD2, TXNRD3, TYRP1, U2AF1, U2AF2, U2SURP, UAP1, UBA1, UBA3, UBA5, UBA6, UBE2H, UBE2I, UBE2K, UBE2M, UBE2N, UBE2O, UBE2Z, UBE3A, UBE3C, UBE4A, UBE4B, UBFD1, UBL4A, UBL7, UBQLN2, UBR1, UBR2, UBR3, UBR4, UBTD2, UBTF, UBXN1, UBXN4, UBXN6, UCHL1, UCHL3, UCHL5, UFC1, UFD1, UFM1, UFSP2, UGDH, UMPS, UNC5C, UPF1, UPF2, UQCC1, UQCC2, UQCR10, UQCR11, UQCRB, UQCRC1, UQCRC2, UQCRH, UQCRQ, USO1, USP18, USP9X, UXS1, VAC14, VAMP2, VAMP4, VAMP7, VAPA, VAPB, VASH1, VASP, VAT1, VAT1L, VBP1, VDAC1, VDAC2, VDAC3, VGF, VIPAS39, VLDLR, VMP1, VPS11, VPS16, VPS18, VPS25, VPS28, VPS29, VPS35, VPS36, VPS39, VPS41, VPS45, VPS4A, VPS4B, VPS50, VPS51, VPS52, VPS53, VPS8, VRK1, VTA1, VTI1A, VTI1B, VWA8, WASF1, WASF3, WASL, WBP11, WBP2, WDFY1, WDFY3, WDR1, WDR11, WDR13, WDR18, WDR20, WDR26, WDR33, WDR37, WDR43, WDR44, WDR47, WDR48, WDR5, WDR6, WDR7, WDR77, WDR82, WDR91, WFS1, WIPF3, WIPI2, WNK2, WWC1, XKR4, XPO1, XPO5, XPO7, XPOT, XPR1, XRN2, YIF1B, YIPF3, YIPF5, YKT6, YLPM1, ZDBF2, ZER1, ZFPL1, ZFR, ZMPSTE24, ZNRD2, ZNRF2, ZPR1, ZW10, ZWINT, ZZEF1
